Source: Rummagene, which extracts columns of genes from supplementary tables. Genes are given as human symbols even where the study used another organism, and not in the table's order.

Genes (54): ABO, ADH1A, APOC1, ARNT, CADM2, CELSR2, CETP, COG5, CPS1, CYP24A1, CYP2R1, DHCR7, DNAH11, DOCK7, DOK7, DSG1, EBF2, FDPS, FLG, FOXO6, GATA4, GC, GCKR, HAL, HSD17B11, KLK10, LDLR, LIPC, MAT1A, MED23, MRPL3, NPAS2, NPHS1, NRIP1, PADI1, PDILT, PEAK1, PLA2G3, RER1, SCUBE1, SEC23A, SERPINB11, SLCO1B1, STAP2, SULT2A1, TDRD15, TFDP2, TM6SF2, TMEM151A, TNFAIP8, UGT1A4, UGT2B7, ZNF808, ZPR1
Column: pmed.1003605.s003.docx-0-Gene
Caption: in 25OHD serum levels. The full list of SNPs used can be found in **S2 Data**  Genetic instrument summary statistics.(DOCX)  Click here for additional data file

Paper: PMC8168855
